Paper: PMC10806268 (part 150 of 167)
Source: Rummagene, which extracts columns of genes from supplementary tables. Genes are given as human symbols even where the study used another organism, and not in the table's order.

Column: mmc5.xlsx-h_all_v2022_1_Hs_symbols-Unnamed_990
Genes (150): ABCB4, ACSS1, ADAM17, ADGRB3, AGBL4, AP3B2, ARFGEF3, ATR, AXIN2, BAG6, BBS1, BCL2, BFAR, BPIFA1, C4A, CACNA2D1, CAV3, CD28, CD33, CHMP7, COG1, COP1, CPAP, CXCR4, DAZ4, DCAF6, DCP1A, DEFB135, DLG5, DZANK1, EXOSC3, FGF23, FXR1, GDF15, GDF5, GHRL, GNG2, GOLGA8H, GPRC5C, GRAMD1A, HDAC7, HESX1, HTRA3, IGFN1, IRAK1, IRS2, JUN, KCTD17, KDM3B, KIF14, LDB1, LONP1, LRAT, LY86, MACROH2A2, MAD1L1, MAGED1, MAPK3, MRPL9, MRPS17, MSN, NCOA1, NDUFV3, NEURL3, NFATC4, NHERF1, NKX3-1, NPLOC4, NR2E1, NSD2, OXR1, P2RY1, PAF1, PCDHA10, PCDHGA3, PDE11A, PDGFB, PDK3, PELO, PF4, PGAP1, PIDD1, PIK3R3, PITPNM2, PLA2G2A, PLCG2, PLG, PPARG, PPP2CA, PPP3CB, PRKD1, PRKN, PTEN, PTGS2, PTOV1, PTPRC, QKI, RARA, RASA2, RCVRN, RGS13, RNF121, RNF144A, ROBO2, ROR1, RUFY2, RYR1, SCN1A, SCNN1A, SEL1L, SEMA4A, SERPINB2, SIM1, SKI, SLC1A6, SLC22A13, SLC2A1, SLC2A11, SMN2, SNX27, SOCS5, SSRP1, SSTR2, STOML1, SULF2, SYNGR2, TAF4, TBX15, TCEA2, TFR2, TMF1, TMPO, TMUB2, TNFSF13B, TPR, TRIM63, TRPC5, TRPV6, TXK, UGP2, USH2A, USP10, USP53, VGLL4, VIL1, WARS1, WNT4, WNT5A, ZNF23, ZNF692

Column: mmc5.xlsx-h_all_v2022_1_Hs_symbols-Unnamed_991
Genes (149): ACTN1, ACTN4, APOBEC3G, APPL2, ARGLU1, ARHGEF2, ATP1A2, ATP2B3, ATP5IF1, ATP6V0A1, AVPR1B, BAP1, BCL2, BIRC7, C4B, CACNB1, CALR, CAND1, CAPN2, CD34, CLDN5, CLRN1, COPS2, CSAD, CSNK1G1, CSTF2T, CYRIB, DCTN5, DEFB136, DENND4C, DERL1, DHRS3, DLEC1, DOCK8, EEF1E1, EIF2AK3, EXOSC1, FBXO44, FXR2, FZD5, GGPS1, GNPTG, GRAP2, HASPIN, INA, IRAK2, KDM2B, KLHL25, LPXN, LRRC8E, MAPK11, MAPK8, MCCC2, MED1, MEIKIN, MFSD2A, MRPL1, MRPL49, MSX1, N4BP1, NAF1, NFE2L2, NMBR, NRP2, NRXN3, OR51E2, OR8U8, PAK1, PARP14, PAWR, PCCA, PCDHA8, PDGFRA, PDK4, PECAM1, PEX5, PFKM, PLA2G5, PLEC, PLXNB3, PML, PPIL4, PPP2R1A, PPP3CC, PPY, PRKCI, PRKCZ, PRNP, PTGER4, PTHLH, PTPN2, PTPRG, RAPGEF2, RARB, RB1, RBM38, RC3H2, RDH14, RELA, RGN, RGPD8, RGS16, RNF40, ROM1, RUNX2, RYR2, SCN5A, SCNN1B, SCYL2, SELENOS, SEMA5B, SERPINE2, SFRP1, SFXN1, SIM2, SIX4, SKIL, SLC1A7, SLC2A2, SLC35E3, SLC4A4, SMURF1, SNAP25, SNRNP70, SSTR3, STAT1, SYNGR1, TACR3, TAF5, TBC1D17, TCF4, TCP1, TERF2, TFRC, TLR7, TLR8, TMOD1, TNFSF14, TPR, VTN, WAS, WNT11, WNT3, WNT4, ZDHHC13, ZNF24, ZNF416, ZNF814, ZNG1A

Column: mmc5.xlsx-h_all_v2022_1_Hs_symbols-Unnamed_992
Genes (147): ARID4A, ATG5, AURKB, BAG4, BAG6, BBS4, BMP2, BRK1, C4BPA, CACNB2, CAMK1, CAMK2A, CAMP, CCDC61, CCDC8, CD80, CDK12, CHMP6, CLDN5, CNTN2, CRB3, DEFA1, DPF2, DYNLT3, EIF2AK3, EIF3L, ENPP1, EOMES, ERBIN, EXOSC9, FEM1A, GDF15, GTF2H2C, HCN2, HEATR1, HES2, HYAL2, IL23A, IRF1, KATNBL1, KEAP1, KRT75, LOXL3, MAGEF1, MAP1S, MIOS, MRPS18C, MSX2, MTA1, MYDGF, MYOM1, NDRG3, NECAP2, NFE2L1, NFKB1, NME8, NOTCH1, NRP1, OR8U9, PAK2, PARD3, PAX1, PBK, PCCB, PCDHA7, PCYT1B, PDGFRB, PEX26, PGR, PI4K2B, PIGS, PIK3C3, PINK1, PLAA, PLAC8, PLAGL2, PLK1, PLN, POLR2L, POMC, PPFIA2, PRF1, PRKCI, PRRX1, PSMD10, PTGER4, PTPN1, PTPRJ, RARG, RASAL2, REEP6, RET, RHO, RHOF, RHOJ, RNF186, RNF213, RNF220, ROR2, RPL10A, RRN3, RYR3, SCG2, SCN8A, SCNN1D, SEMA4G, SFRP2, SGSH, SIX1, SLC2A1, SLC39A9, SLC3A2, SLC6A5, SMAD3, SMC1A, SNRPA, SOX6, STAR, SYTL4, TAF15, TAF6, TBX3, TFRC, TLR9, TNF, TNFSF11, TNFSF15, TPST2, TRIP12, TSPO, TWIST1, UBE3A, ULK2, VARS1, VASP, VGLL4, WARS1, WDR1, WNT11, WNT5A, WNT5B, WNT9B, ZC3H12A, ZC4H2, ZFP36L1, ZNF26, ZNF446

Column: mmc5.xlsx-h_all_v2022_1_Hs_symbols-Unnamed_993
Genes (147): ABCC8, ACE2, AKAP17A, ARHGAP28, ASB2, ASIC4, BAG4, BDNF, BRIP1, C4A, C4BPB, CACNB3, CALR, CAPN3, CCNB3, CD36, CD40, CD74, CD86, CDH1, CDK5R1, CFAP97, CNTNAP1, CRIPTO, DCSTAMP, DDIT4, DDR2, DGAT1, DGKI, DMRT3, DYNLT2, EIF4ENIF1, ERAP2, FCMR, FERMT1, FZD1, GBA2, GPAM, GRK1, HNF1A, INPP5K, IRF3, ITGB1BP1, ITM2B, L1CAM, LCE6A, LMBR1L, MAPK13, MAPK9, MBD6, MOGAT2, MTPAP, MUL1, NFKB1, NFKBIA, NLE1, NPY, NRXN1, NXF2B, ONECUT2, OR9G9, ORMDL1, PAK3, PAX2, PCDHA6, PCK1, PDCL3, PDE4B, PDGFRB, PDLIM1, PDPK1, PELI2, PHB1, PHF1, PIK3CB, PKIA, PKN2, PLCG2, PLRG1, PLXNA3, PMAIP1, POU6F1, PPIA, PPP2R2D, PPP3CA, PPP3R1, PRAMEF1, PRKCQ, PRRX1, PSMB9, PTPN6, PTPRK, RB1, RB1CC1, RCC1L, RCC2, REST, RGPD8, RIPK1, ROCK2, RP1, RPL23, RPS27L, RWDD1, S100A14, SCNN1G, SCO1, SFRP4, SGTA, SGTB, SIX3, SLC1A1, SLC29A3, SLC2A4, SLC4A2, SMC3, SMG9, SNRPA1, SPC25, SSH1, STAT1, TAF7, TGFB3, THY1, TLR9, TNF, TNFAIP2, TNFSF18, TNFSF4, TP63, TPST1, TRIM27, TRIM51, TUT7, UBA6, UBE3C, UBP1, VCL, VEGFB, WAC, WFS1, WNT6, WRN, XRCC5, ZNF28, ZNF334, ZNF620

Column: mmc5.xlsx-h_all_v2022_1_Hs_symbols-Unnamed_994
Genes (144): ACER3, ACO1, ADAMTS3, AIFM1, AKAP12, ALDH1A2, ARID4A, ATP5F1E, ATP6AP1, ATP6V1G2, BAG6, BCL2L1, BOD1, CACNB4, CAMK2A, CAPN3, CASP1, CBS, CCAR1, CCR2, CD14, CT45A2, DACT1, DCHS1, DOCK7, DYNLT1, EBAG9, ECHDC3, ECSCR, EDEM1, ENC1, ENPP2, FAM156B, FRMD4A, FZD6, G6PC2, GBA2, GDF3, HNF1B, HORMAD1, IRF4, KLF13, LPXN, LRRK1, MAP2K1, MAPK1, MBTD1, MTDH, MTHFD1, NDFIP2, NFKBIB, NOTCH2, NT5C1A, NTSR1, NUP54, ORMDL3, PAFAH1B1, PAX3, PCDHA5, PCK2, PDGFC, PDIA3, PELI1, PHF2, PICK1, PIGL, PIGZ, PIM1, PIP4K2C, PKHD1L1, PLSCR1, PPARA, PPP2CA, PPP2R5B, PPP3CB, PPP3R2, PRAMEF2, PRKCZ, PRKD1, PRKN, PSAP, PSENEN, PSMF1, PTGES, PTPN11, PTPRM, RAB3A, RBBP4, RBM10, RC3H2, RGP1, RGS2, RIT2, RND2, RNF126, RPGR, RTN4IP1, SCTR, SCX, SDCBP, SELENOT, SEMA3E, SEPTIN4, SH3BGRL, SHLD2, SKI, SLC1A2, SLC3A2, SNRPB, SORT1, SREBF2, STAT3, STK26, STRIP2, SURF1, SVOP, TAF9, TEK, TENT5A, TGFBI, TLR9, TMSB4X, TNFAIP2, TNFAIP3, TNFSF4, TNFSF8, TRIM24, TTC4, UBB, UBE4A, UCN, VDAC1, VIM, WDR11, WDR48, WNK4, WNT7A, XDH, XRN1, YARS2, YTHDF2, YWHAB, ZNF619, ZSCAN20

Column: mmc5.xlsx-h_all_v2022_1_Hs_symbols-Unnamed_995
Genes (144): ACOD1, ACSS2, ACTB, ACTC1, AHI1, ARHGEF5, ARID1A, ASIC3, ATL1, ATP1B1, ATP2B4, ATP6V0A4, AXIN2, B4GALNT2, BICD1, BMP4, C5, CACNG1, CAMK2B, CAPN13, CARMIL1, CASP2, CCKAR, CCN4, CCNE2, CD40, CD44, CDK5RAP2, CHMP5, CYP4F11, DDIT4, DPEP2, ENPP3, FBXL19, FBXO44, FXR2, FZD7, GAS7, GBA3, GDF15, GHRL, HAMP, HDAC8, HERPUD1, HIF1AN, HLA-A, HSD3B7, HYAL2, IRF5, IRX3, ITM2A, KDM5A, KNDC1, LIN7C, LURAP1, MAP2K1, MAP2K2, MAP3K20, MAPK3, MCOLN3, MRPL44, MSTO1, MTHFR, NAPSA, NECAB2, NEXN, NFX1, NMD3, NOTCH3, NR1D1, NR1H2, NTN1, OPN1SW, PAWR, PAX4, PCDH15, PCDHA4, PDPK1, PHF5A, PIGB, PIK3CG, PIM1, PIN4, PIP4K2C, PLEC, PML, POLR2A, POR, PPARD, PRKAG2, PRKCQ, PRKRIP1, PSEN1, PTK2, PTN, PTPRO, RAB6A, RAB6C, RBM22, RIC8A, RIPK2, RPL39, SAFB, SCARB2, SDHA, SIGIRR, SKIL, SLC22A15, SLC30A10, SLC35C1, SLC39A10, SLIT2, SNRPB2, SOX17, ST6GAL2, STAT5A, SYT12, TAF10, TAP1, TCF3, TF, TGFBR1, TJP2, TNFAIP3, TNFRSF1A, TNFSF8, TPT1, TRIM14, TUFM, UBE2B, USP17L3, VDR, VOPP1, VPS35, WARS1, WNK3, WNT11, XRCC1, YWHAE, YWHAG, ZBTB7A, ZNF32, ZNF354C, ZNF536

Column: mmc5.xlsx-h_all_v2022_1_Hs_symbols-Unnamed_996
Genes (145): AMBRA1, ARFGAP1, ARID4B, ARMC1, ATCAY, ATP1B1, ATP23, ATP4A, ATP7A, BAD, BAG4, BAX, BCAR1, BCR, BGLAP, BLMH, BORA, BUB1B, C5AR1, CACNA2D4, CALCR, CAMK2B, CARTPT, CASP3, CCKBR, CD40LG, CHRNA9, CLOCK, CNOT12, DDIT4, DGAT2, DHX37, DNAH11, DOCK8, DYSF, EIF4H, ERMN, FAM3A, FBXW4, FZR1, GCFC2, GGPS1, GOLGA2, HAND2, HDAC4, IPO9, IRF7, IRX1, JMJD4, LDB1, LIN28A, LORICRIN, LRIG2, MAP2K2, MAP2K5, MAP3K12, MAP4K4, MAPK8, MFRP, MINDY2, MRPL2, MTM1, MTMR1, MYOM2, NDFIP2, NFKBIZ, NME1, NOG, NOTCH4, NRXN1, PARP9, PAX2, PAX5, PCDHA3, PDPK1, PELO, PFKFB1, PGS1, PI4K2A, PIK3R1, PITX1, PLEK, PNPLA3, POLR2D, PPARG, PPID, PPP3CA, PRKCSH, PRKCZ, PRKDC, PROK2, PTK2, PTPRR, RAB13, RAB14, RBBP4, RBBP7, RC3H2, RDH8, RGPD6, RIT2, SAR1A, SCYL2, SDC4, SERPINF1, SLC46A2, SLC6A1, SLMAP, SNRPC, STAT5B, STX8, SYNJ2BP, TADA2B, TAF12, TAP2, TCF7L2, TFPI, TGFBR2, TMEM63B, TNFRSF1B, TNFSF9, TNNT1, TREM2, TRIB3, TRIM52, TRPC1, TYROBP, UBE2E2, UQCC6, USF1, USP34, USP44, VAPA, VEGFA, VIPAS39, VPS4B, WT1, XRCC4, YARS2, YTHDF2, YWHAG, ZFP69B, ZNF114, ZNF33A, ZNF701

Column: mmc5.xlsx-h_all_v2022_1_Hs_symbols-Unnamed_997
Genes (146): ABCD4, ACTR8, AGBL4, AKAP5, ANAPC1, AP5M1, ARID1B, ATP4B, ATRIP, BAG5, BAIAP3, BCL6, BIN3, CALB1, CARTPT, CCDC88A, CD40, CD44, CD81, CDC20, CHD7, CHMP4C, DARS2, DEFA1B, DLL4, DOLPP1, DYNLRB1, EIF2AK2, EOMES, EVI5, FAAP24, FANCM, FMN2, GDF3, GHRL, IL20RA, IL23A, IL27RA, INPP5K, ISG20, ITLN1, KIAA0319, KLHL25, KMT2E, LANCL2, LELP1, MADCAM1, MAP2K3, MAP3K7, MCEE, MED1, MIS18A, MYBPC3, MYOT, NDC1, NDUFA13, NECAB2, NECTIN1, NHERF1, NINJ1, NME2, NOSIP, NPC1, PAX3, PAX6, PCDHA2, PCYT1B, PDGFC, PECAM1, PEX11B, PFKFB2, PIDD1, PIK3R2, PITX2, PJA1, PLAA, PLEKHA1, PLTP, PPARA, PPARG, PPP3CB, PPP3R1, PRKN, PSME1, PTPN11, PTPRC, QRICH1, RAB11B, RABEP2, RAC1, RBBP7, RGPD2, ROBO1, ROCK1, RPL28, SCARB1, SCNN1A, SDHB, SEC13, SEL1L2, SERPINH1, SESN2, SHANK3, SHROOM4, SKOR2, SLC25A20, SLC6A2, SLC6A4, SNRPD1, SNX27, SOX18, SOX7, STAT6, SYNJ1, TAOK3, TAPBP, TEK, TEP1, TERF2IP, TFPI2, TFRC, TGFBR3, TMEM242, TMEM258, TNNC1, TNNT2, TPO, TRAF4, TRPC3, TSLP, UBE2I, UBE2J1, UBXN8, UCN, UPF3B, USF2, VEGFC, XBP1, XRCC5, ZEB1, ZFP36, ZNF33B, ZNF454, ZNF649, ZNF804A, ZNF83

Column: mmc5.xlsx-h_all_v2022_1_Hs_symbols-Unnamed_998
Genes (146): ABRAXAS1, ADO, AP3D1, ATP5IF1, BAG2, BCL2, BLOC1S4, BRPF1, C6, CAMK1, CARTPT, CASP3, CBS, CD34, CD44, CD47, CD9, CHMP7, CPLANE2, CRACD, CRLF1, CXCL16, CYP4F11, CYRIB, DLL4, DNAJB14, DUS2, DYRK1B, EDA2R, FBXO22, FZD6, GAL3ST1, GRIPAP1, GTF2H2C_2, HACD3, IKBKE, IL20RB, IRX4, ITGAD, KCNAB1, KIF13A, LGR4, LRIG2, MADD, MAP2K1, MAP2K5, MAP9, MAVS, MBTPS2, MED17, METTL14, MKKS, MPHOSPH8, MRPL4, MRPS18A, MYC, NAPB, NECAP2, NKG7, NLGN3, NME3, NPR1, OLR1, OTOF, OTUD4, PAN2, PAX2, PAX7, PCDHA1, PCYT2, PEX11A, PFKFB3, PIGL, PIGO, PIN1, PITX3, PKD2, PML, POLR2G, POU4F2, PPARD, PPT1, PRKACA, PRKAR1B, PRKDC, PRKG1, PRL, PSME2, PTPRD, RAC2, RBBP8, RBM4B, REEP4, RGPD6, RHBDF1, RHNO1, RNF144A, ROCK1, RORB, RPLP0, SCARB2, SCNN1B, SEPTIN5, SERPINF1, SHH, SKOR2, SLC6A3, SLC8A2, SNRPD2, SPAG6, SPRR2E, STC1, STK26, SYCE3, SYNJ2, TCF12, TERF1, TEX15, TGFA, THBS1, TM4SF20, TMEM163, TNNI1, TNNI3K, TNNT3, TRPC4, TRPV6, TSPO, UBE2L3, UFD1, UPF3A, USP7, VDR, VEGFA, VIL1, VPS35, VPS72, YWHAB, YY1, ZBTB8A, ZDHHC7, ZFP36, ZKSCAN1, ZNF415, ZNF543, ZNF592

Column: mmc5.xlsx-h_all_v2022_1_Hs_symbols-Unnamed_999
Genes (149): ACTR5, ADAM15, AHNAK, AOPEP, APOBEC3G, ARHGEF2, ASAH2B, ASIC4, ATG5, ATP5PB, ATP8A2, AVPR2, BANF1, BBS1, BRCC3, BTK, CAAP1, CAV1, CCM2, CD14, CD28, CEMIP, CENPK, CHMP3, CNBP, CPTP, CTSA, CYTL1, DMAP1, EIF2A, EXO1, EXOC1, EZR, FANK1, FATE1, FCF1, FNIP1, FOXJ2, FTHL17, FZD4, FZD7, GLRA3, GTPBP1, H3C14, HIF1AN, HYAL3, ISG15, ITGAL, KCNAB1, KIF20B, LITAF, MAP2K2, MAP2K6, MBTD1, MED27, MICALL1, MIS18A, MRPS10, MS4A7, MTUS1, MYCL, NKX3-2, NMB, NME4, NOD2, NOX5, NPR2, OGT, OPN1SW, OPRD1, PARP14, PAX3, PAX7, PCDHGC3, PENK, PFKFB4, PIGB, PITX1, PKHD1, PKP2, POMC, PPARA, PPARG, PPP3R1, PPT1, PRAMEF22, PRKCA, PRKG2, PRLR, PTPRN2, RAC3, RBL1, RBM8A, RCC2, RELA, RGS6, RNF40, ROS1, RP1L1, RPL36A, RPS6, SCGB1A1, SCNN1D, SDHC, SEPTIN4, SLC39A4, SLC6A4, SLC8A1, SLF1, SMURF2, SNRPD3, SOCS5, SOX17, SPHK1, SPIRE1, SPTLC2, STARD9, STK26, STX4, SUDS3, TCF15, TDRD1, TERT, TESK1, TGFBR2, THBS4, TMEM161A, TNFSF4, TNNI3, TOMM70, TP53, TRAF4, TRNT1, TRPC1, TRPC5, TSPAN14, TYMS, U2AF1, UBR5, UVRAG, VEGFA, VEGFB, WDR11, WDR19, ZBTB8A, ZFP36, ZNF16, ZNF354B, ZNF37A

Column: mmc5.xlsx-h_all_v2022_1_Hs_symbols-Unnamed_1000
Genes (146): ACP5, ADPRS, AMN, AP1AR, ARHGEF10, ATP6V1F, BAX, BBS2, BCHE, BCL7A, BDKRB1, BIRC7, BYSL, CACNA1C, CAV3, CD40, CD44, CD63, CEACAM1, CGN, CHD7, CLOCK, CNBP, COP1, CRIPTO, CRTAM, CSDE1, DBNDD1, DOCK7, ENGASE, EPPK1, EXOC2, FGF18, FOXD4L6, FOXRED2, FZD8, GGNBP2, GLRX2, GPR37L1, GSTT2B, H3C15, HDGFL3, HESX1, IFT46, IKBKE, IMPACT, ING5, ITGAM, KEAP1, KIF9, KLHL9, LARS1, LIMS2, LMBRD1, LNPK, LRRC4B, MAP2K3, MAP2K7, MAP6D1, MAPK6, MED7, MIOS, MRPS7, MYD88, MYO5C, NMBR, NPR3, NQO2, NR1H2, NUB1, OPN4, OPRK1, PAX6, PCSK4, PER1, PFKL, PGS1, PITX2, PKNOX1, PLA2G1B, PLEKHN1, POFUT3, POLA1, POLE3, PPARA, PPEF2, PPID, PRAMEF15, PRDM12, PRNP, PTAFR, PTPRM, RBM4B, REST, RGPD2, RMDN3, RNF10, RPLP1, RPS6KB1, SAR1B, SCAMP1, SDHD, SETDB2, SIAH1, SIRPG, SIX4, SLC30A10, SLC6A6, SLC8A3, SNRPE, SPTBN4, SRPRB, SULT1A3, TCF21, TCL1B, TCTN1, TECR, TEX264, TFDP2, THBD, THRA, THRAP3, TMEM38A, TNNT2, TPM1, TRIM49D2, TRPA1, TRPC3, TRPC6, TTI1, UGT1A1, USP45, VCP, VEGFC, VIM, VPS35, WAS, WDFY1, WNT4, ZDHHC6, ZKSCAN7, ZNF223, ZNF830, ZPR1, ZSCAN21, ZW10

Column: mmc5.xlsx-h_all_v2022_1_Hs_symbols-Unnamed_1001
Genes (144): ADIPOR2, ARFGAP1, ARPC4, ATG5, ATP6V0E1, ATP7B, B3GNT9, BAK1, BBS1, BCL11A, BCL2L1, BDKRB1, BDKRB2, BIRC7, BLVRA, BMP6, C3, CACNA1D, CAMK2D, CASP5, CDK5RAP2, CHRAC1, CHRNA9, CLPTM1L, COX14, CRTAM, CSGALNACT2, CUL7, DAP3, DNAJC3, DYRK3, EIF2B4, ENY2, EPS8L3, EZR, FAM110C, FEZ2, FIS1, FLVCR2, FN3K, FNIP1, FOXD4L5, FZD9, GATAD2A, HESX1, HOMER2, IL26, IRAK4, ITGB2, JAM2, KCNK4, KLF4, KNDC1, KYAT1, LIPN, MAFB, MAP2K1, MAP2K5, MAPK1, METTL3, MIXL1, MMP23B, MPDU1, MRM3, MYF5, MYNN, MYOZ3, NAPRT, NDUFA12, NELFA, NMT1, NONO, NPY1R, NR4A3, NTN1, OPRL1, OSTC, PARD3, PARP16, PAX9, PEX7, PF4, PFKM, PHF14, PITX3, PLA2G4A, POLDIP3, POLE, POLR3K, POR, PPARD, PPM1F, PPT1, PRDM13, PRR5L, PTBP1, PTK7, PTPRS, RAP1A, RAPGEF2, RASSF10, RBX1, RMND5B, RNF14, RORA, RPS3, RRN3, SCARB1, SCNN1G, SCRT1, SEC13, SH3RF1, SLC19A1, SLC38A2, SLC6A9, SLC9A1, SLFN11, SNRPF, SOX13, SYNPO2L, TBC1D23, TEC, THY1, TMEM14C, TNFSF11, TOP2A, TP53, TRPC4, TRPM2, TRPM8, TRPV6, TXK, TYRO3, UBE2I, UCHL5, USF1, VAMP2, VPS4B, VPS72, VWC2, WNT1, YBX2, ZNF41, ZRANB1

Column: mmc5.xlsx-h_all_v2022_1_Hs_symbols-Unnamed_1002
Genes (149): ABCD3, ANGPT4, ARPC1A, BBS4, BCL2L2, BMP7, BTG2, C1QBP, CABP1, CALR, CAMK2G, CC2D2A, CCL2, CCNJL, CD40LG, CDH1, CEP76, CRLS1, CTR9, DYNC1LI1, EDEM2, EDEM3, EIF2B3, EZR, FAM3B, FEZ1, FGF17, GCM1, GNG12, GON4L, GPAT3, H2BC12L, HES6, HORMAD1, ITGB6, KLF9, KLHL25, LDB1, LGMN, LIPK, LMBRD1, MAF, MAP2K2, MAP2K6, MAP3K12, MAP4K4, MAPK3, MFF, MLX, MS4A3, MSRB1, MYF6, MYOCD, MZF1, NDNF, NLE1, NNMT, NOL3, NOS2, NPEPPS, NPY2R, NSMCE3, NUP93, OPRM1, PARD3, PBX1, PDCL, PDGFB, PDLIM2, PECR, PEX13, PF4V1, PFKP, PGF, PKD1, PLA2G5, PLK1, PLPP3, PLVAP, POMC, PPARG, PPM1F, PPP2R1A, PRELP, PRKAA1, PRKACA, PRKCA, PROX1, PSME3IP1, PTEN, PTGES, PTN, PTPN11, PTPRZ1, PUM1, RAB11FIP4, RAB8A, RAP1GAP, RASSF5, RGP1, RNF111, RNF7, RPA2, RS1, RTN1, SEL1L, SELENOK, SEPSECS, SH3GL3, SIAH2, SLC18A1, SLC25A1, SLC35F6, SLC6A11, SMPD3, SNRPG, SOCS5, SPTLC2, SUMO1, TDRD12, TEK, THOC1, TJP1, TMEM109, TMEM120A, TMEM59, TOP2B, TP53, TP73, TPGS1, TRAF6, TRIM44, TRPC5, TRPV4, TSC1, TXNDC12, TYK2, UBA52, UNK, UQCC2, VCPKMT, VRK1, VWC2L, WNT1, WNT2, WNT4, ZNF395, ZNF732, ZP3

Column: mmc5.xlsx-h_all_v2022_1_Hs_symbols-Unnamed_1003
Genes (144): ABCD4, AIMP2, AP5M1, ARHGAP10, ATAD2B, ATAT1, ATP5MK, ATR, AZGP1, BAG5, BCR, BDKRB1, BDNF, BEX1, BMPR2, C3AR1, C7, CALHM2, CALM1, CALU, CAPRIN2, CARTPT, CASP3, CC2D1A, CCL5, CCNB1IP1, CD244, CD27, CD36, CD74, CDH1, CDH23, CHMP6, CHRNA9, CHST12, CLEC7A, CYP4F2, DDR1, DIRAS2, DIXDC1, DNAH7, DNAJB12, DOT1L, EIF2B2, EIF4ENIF1, FGF16, HAP1, ICAM5, IFT70A, ITGB8, KCNE2, KLHL7, LAPTM5, LGSN, LIPJ, LRIG2, MAP1LC3B2, MAP2K7, MAPK4, MBD3, MESP1, MOGS, MVD, MYH6, MYO15A, N4BP1, NAE1, NALF1, NOS1, NOTCH1, NR1H2, NSRP1, OR1D2, PBX2, PCID2, PDGFD, PEX26, PF4, PFKFB1, PFN2, PGR, PICK1, PKD2, PLCG1, PPARG, PPEF2, PPP1CA, PRDX6, PRKCB, PRLR, PURB, PYM1, RAB2A, RAB3D, RALGPS1, RAP2A, RAPGEF2, RCN3, RELN, RFX4, RMND5A, SELENOK, SGSH, SIDT2, SLC11A1, SLC25A23, SLC25A36, SLC39A4, SLC6A12, SNAI2, SNRPN, SOCS1, SORT1, SOX6, SPACA1, SPRTN, TAF1, TAOK1, TAS2R3, TBPL1, TCP1, TESK1, TEX101, TLN1, TLR9, TOMM22, TPM1, TPR, TRAF4, TREM2, TRIP11, TRPC6, TRPV1, TTC5, UBB, USP29, WEE1, WFIKKN1, WNT16, WNT2, WNT3, ZNF350, ZNF43, ZNF713

Column: mmc5.xlsx-h_all_v2022_1_Hs_symbols-Unnamed_1004
Genes (142): ABHD14B, ANLN, AURKB, AXL, AZIN1, AZU1, BAG2, BCOR, BDKRB2, BNC1, BRSK1, C3, CASP8, CATSPERG, CCND1, CD28, CD38, CD74, CD99L2, CDK14, CEP57, CHD7, CLDN5, CPEB4, CPZ, CSDE1, CTDSP1, DDX21, DEFB103B, E2F8, EIF2AK2, EIF2B5, ERAP1, F2RL3, FBXL12, FBXL17, FERMT3, GPAM, INPP5E, ISG15, ITK, KDM6A, KYNU, LIN7B, LRP8, MAFB, MAPK6, MAPKAPK5, MBNL3, MED1, METTL3, MICAL3, MRPS34, MYH7, NEIL1, NFKBIZ, NOS1AP, NOS2, NPY, NPY5R, NRP2, NUP133, OR3A2, PBX3, PDE5A, PEX2, PF4V1, PFKFB2, PHB1, PIH1D1, PITPNM1, PKM, PLCG2, PLXNA3, PML, POLR2D, POU1F1, PPIA, PPP1R3B, PPP2R2B, PRKX, PRNP, PSMD6, PTDSS2, PUM1, RAB6A, RAPGEF2, RARA, RGS1, RIMS2, ROCK2, RPL26, RPS27L, RRN3, RWDD1, S100A4, SAG, SARNP, SBF2, SCARB2, SEPTIN4, SGTA, SINHCAF, SLBP, SLC30A6, SLC35E3, SLC39A7, SLC4A11, SLC6A13, SNAI2, SON, STN1, SUZ12, TAS2R4, TBX1, TEAD1, TFRC, TLN1, TMEM108, TPT1, TRAPPC2L, TRNT1, TRPM2, TSC1, TUBD1, TWIST1, TYRO3, UBC, UBE2Q1, VAMP3, VPS26A, VPS35L, VTN, WFIKKN2, WNT5A, XCL1, ZC3H12A, ZDHHC13, ZNF302, ZNF304, ZNF45, ZSCAN18

Column: mmc5.xlsx-h_all_v2022_1_Hs_symbols-Unnamed_1005
Genes (142): ABCG5, ABHD17A, ACOD1, ACTL6B, ADAMTSL2, AGK, ANGPTL8, ANKRD53, APIP, AREL1, ATAD3A, AURKB, AXL, BABAM2, BLVRB, BOLL, BRIP1, BTRC, C3AR1, CBL, CBR4, CC2D1A, CCR2, CD36, CD74, CDC50A, COL5A2, COX5A, CUL4B, DCSTAMP, EXOSC9, FLVCR2, FZD3, FZD5, GKAP1, GOPC, GOSR2, HERC1, IKBKE, INPP5K, ITCH, JAK1, JAM2, JAM3, KRTAP24-1, LACRT, LAPTM5, LEPROT, MAPK7, MARCHF7, MIF4GD, MOV10L1, MRPL57, MYH11, NCK2, NCOR1, NKRF, NOS1AP, NOS3, NOTCH2, NOX5, NRP1, NTRK1, ORMDL3, OTUD4, OTUD5, OXTR, PARD3, PCBD1, PDGFRB, PEX5, PFKL, PFN1, PGAM1, PGPEP1, PHIP, PKNOX1, PLD1, POLR1B, POU2AF1, PPP1R9A, PPP6R2, PRKCD, PRKRIP1, PRLR, PRSS2, PSEN1, PTGES, PTPN1, RAB13, RASGRF1, RC3H2, RELA, RGS2, RNF20, RNF34, RPS3, RYK, SAG, SCTR, SDCBP, SEMA3E, SEMA6A, SERPINB5, SH3PXD2A, SHANK3, SHB, SLC8A2, SMARCA2, SMPD3, SNAP25, SNAP29, SRPK1, SSH1, STYXL2, TAS2R16, TBXA2R, TEAD4, TECR, TGFA, TLR2, TMEFF1, TPM1, TRAF5, TREM2, TSC2, TTPA, TUBA1A, TUBE1, UBE2I, ULK2, UTP18, UTY, WIF1, WNT10B, WNT3, WNT6, WNT7A, YTHDF1, ZBTB10, ZBTB25, ZP4

Column: mmc5.xlsx-h_all_v2022_1_Hs_symbols-Unnamed_1006
Genes (145): ABCB4, ABCG8, ACTG2, ATF7IP2, ATP5MC1, BARX1, BDNF, BEX4, BGLAP, BRSK2, C5, CASP7, CBLB, CCL1, CCL28, CCN3, CD81, CDC20, CDC50A, CDK5RAP3, CFLAR, CUL4A, CYTIP, DOCK10, DPP8, ENTPD1, EPS8L1, ERBIN, EVI5, EXOSC10, FBXW5, FERMT3, FNIP1, FOXJ2, FOXQ1, GNG10, GUCA1C, H3C7, HAO2, HM13, IL17RD, JAK2, KBTBD8, KRTAP27-1, LEPROT, LGMN, LZTR1, MAD1L1, MAIP1, MAPK8, MTA2, MYL2, NALF1, NDUFA13, NECAB2, NSMCE3, NTRK2, NUP107, NUP54, OTOF, OVOL2, P2RX1, PANX2, PCBP1, PCYT2, PDCL3, PENK, PFN2, PGAM2, PHOX2B, PLA2G1B, PLCH2, PNP, PNPLA3, POLB, POMGNT2, PON1, POU2F1, PPM1A, PPP1R9A, PRKAG2, PRKCB, PRKCE, PRNP, PSG9, PSMB8, PTGS2, PTPN2, PTPRN, RAB27B, RAC1, RASSF2, RB1, RCSD1, RELB, RGS3, RNF14, RPS19, SART3, SCARB2, SCARF1, SEMA3E, SERPINE2, SH3BGRL, SHH, SHISA7, SKIC3, SLC48A1, SLC8A1, SLITRK6, SMARCA4, SMPD1, SNAI1, SNCA, SRGN, SRPK2, ST18, ST8SIA4, SUMO1, TAF7, TAS2R1, TBC1D17, TEAD3, TFB1M, TFPI2, TGFB1, TMLHE, TRIM5, TRPC4, TSC1, TSPAN8, TUBA1C, TUT1, TWF1, TYROBP, UBE2O, USP47, VASH2, VDR, WNT1, WNT5A, WNT7A, WNT8A, WRN, ZNF66

Column: mmc5.xlsx-h_all_v2022_1_Hs_symbols-Unnamed_1007
Genes (141): ABCG1, ADGRV1, ALDH8A1, ARHGAP28, ATP13A3, B2M, BAIAP2L2, BBS4, C8A, CACNA2D3, CCL2, CCT3, CD81, CDH24, CDK5R2, CEP126, CFC1, CHD7, CHMP1B, CLTCL1, CPEB4, CSNK2B, CTR9, CUL3, DLGAP2, DLL4, DNAH7, DPF2, ENTPD2, EPG5, ETAA1, EXD2, EXOC1, FERMT1, FOXP3, FSCN1, FZD5, GAL, GDF15, H2AC11, HSPA14, IL17RD, JAK3, KCTD5, KDM3A, KIF14, KLF7, LACTB2, LAX1, MAP4K4, MAPK11, MARCO, MCU, MMRN2, MPV17L2, MTSS1, MYL3, NELFA, NPAS2, NPC1, NTN4, NTRK3, ORMDL3, P2RX3, PARD3, PDHA1, PF4, PGF, PHEX, PHF6, PIK3CA, PINX1, PLA2G10, PLAG1, POLD1, POLK, POU2F2, PRDM16, PRKACA, PRKCG, PROM1, PROX1, PRRX1, PRUNE1, PTK2, PTTG1, PTX3, RAB4B, RAC1, RAC2, RASSF2, RELN, RGS4, RIPOR2, RNF111, RNF31, RNF43, RNF7, RREB1, S100A12, SART3, SCN1A, SECISBP2, SEL1L2, SGPP1, SHISA9, SHOX2, SLC30A10, SLC35E2B, SLC8A3, SMPD2, SNAPC3, SOCS5, SOX14, SSB, TAS2R9, TEF, TEFM, TGFBR1, TMTC4, TPCN1, TSC2, TSHR, TSPAN4, TTN, UCP1, USP46, USP6NL, WIPF3, WNT10A, WNT10B, WNT7A, WNT7B, XPC, ZBTB10, ZC3HAV1, ZCCHC3, ZEB1, ZNF253, ZNF552, ZNF74

Column: mmc5.xlsx-h_all_v2022_1_Hs_symbols-Unnamed_1008
Genes (142): ALDH1A2, ALG10, ALG8, ANLN, AZU1, BAX, BCLAF1, BDKRB2, BRDT, BTBD2, BTK, C5, C5AR1, C8B, CACNG7, CALM2, CCDC51, CCL3, CD63, CDH22, CELF4, CHMP4C, CLMP, COX19, CSRP3, CYTL1, DNAI2, DSCC1, EMILIN2, EXOC2, FAM8A1, GALNT10, GINS4, GPN3, GRTP1, H2BC11, HAND2, HDAC4, HDAC9, HYAL2, ISG15, JUNB, KLK6, LGMN, LPIN2, LRIG2, LZTS3, MAPK9, MAVS, METTL16, MID1IP1, MIS18A, MYL6, MYOZ1, N4BP1, NAF1, NDFIP2, NPPA, NPY5R, OXR1, P2RX4, PDGFC, PF4V1, PGK1, PGK2, PID1, PIF1, PIGT, PIK3C2A, PIM1, PIP4K2C, PLAGL1, PLD2, PLEKHN1, POU3F1, PPIA, PRDM14, PREX1, PRKAA1, PRKCH, PROP1, PROX1, PTPN6, RAC2, RAF1, REST, RETN, RGS7, RIPOR2, RMI1, RNF20, ROR1, RUNX1, SCN1B, SCN3B, SEMA4C, SERPINB3, SH3GLB1, SKIC2, SLC12A4, SLC15A5, SLC30A6, SMURF1, SMURF2, SNAPC4, SNCA, SNTA1, SOCS5, SPIN2A, SUMO1, SYN3, SYTL3, TAS2R8, TBX22, TFAP2A, TGFBR2, TMOD1, TMX1, TNF, TP53I3, TRAPPC9, TRPM4, TSG101, TTBK1, UBE2R2, UCP2, UQCC1, USP15, USP17L3, UTP11, VPS11, VPS4B, WNT10B, WNT3A, WT1, XBP1, XPO1, ZC3H10, ZCRB1, ZEB2, ZFTA, ZNF75D

Column: mmc5.xlsx-h_all_v2022_1_Hs_symbols-Unnamed_1009
Genes (139): AFAP1L2, ANKRD50, ASPN, AURKB, BAG4, BANK1, BCAS3, BCAT1, C8G, CARD14, CASP8, CCDC134, CCL3L1, CD68, CD74, CDC27, CEACAM1, CFP, CLDN1, CLIC5, CTC1, CTR9, DYSF, EIF3CL, ENTPD6, EVPLL, EXOSC5, FASTKD3, FOSL1, GAB2, HPS4, IFT57, IL27RA, IST1, MAPK10, MATR3, MED31, METTL16, MGME1, MRTFA, MYLK, NAV2, NHERF4, NIBAN2, NIN, NLE1, NPPB, NT5E, P2RX5, PARD3, PARP14, PBLD, PDHA2, PGK2, PHF14, PIGY, PIK3C3, PIK3CD, PLAGL2, POLE3, POMC, POU3F2, POU5F1, PRDM12, PRDX2, PRKAA2, PRKCB, PRKCE, PRKCI, PRL, PROX1, PSCA, PSD, PSEN1, PTPN11, RAC3, RAD1, RAG1, RALA, RASIP1, RASSF2, RB1CC1, RELN, RFC1, RGS10, RHBDL2, RIPK1, RIPOR2, RNF138, ROR2, RPTOR, RPUSD4, S100A8, SBDS, SCN2A, SCYL2, SERPINE2, SGCA, SGPL1, SKP1, SLC16A1, SLC25A22, SMARCC2, SNTB1, SOD1, SPECC1, SRCIN1, STK24, SYTL4, TAF7L, TAS2R7, TFAP2B, TFPI2, THBS4, TMEM107, TMEM143, TNNC2, TRIM23, TTK, TTN, TULP3, UBE3C, UCN, UCP1, UCP3, UNC5C, URAD, UTP11, WDR1, WNT11, XBP1, XPA, XRCC2, YIPF5, ZC3HAV1, ZFHX2, ZFP36L1, ZNF76, ZRANB3

Column: mmc5.xlsx-h_all_v2022_1_Hs_symbols-Unnamed_1010
Genes (147): ACTA2, ACTN3, ACVR1, ADM2, AKIP1, ARHGAP11B, ASCL3, ASPN, ATP5MF, AVP, AZU1, BCAT2, BMP1, BOLL, C2CD5, C5AR1, C9, CAAP1, CACNA2D3, CASP8, CBS, CCL4, CCL5, CD34, CD74, CHD7, CHRAC1, CLINT1, CPEB1, CUL7, DAZAP2, DDR2, DDX47, DPH5, DTD1, ECHDC2, EDEM1, FBXW4, FTO, FZD4, GASK1A, GOLPH3, HAMP, IER3IP1, KARS1, KRTAP5-11, LIME1, LMAN2L, LY6D, MACROH2A1, MAPK13, MIEN1, MOB3B, MUL1, MYO19, MYO1E, NECTIN2, NIPAL2, NLE1, NPPC, NSUN5, OAS1, OTUD7B, P2RX7, PARG, PCID2, PDLIM7, PGC, PGM1, PIAS1, PIK3C2A, PIK3CA, PIMREG, PINK1, PITX3, PLD1, POMGNT1, PPARD, PPP1R15B, PRAM1, PRKD1, PRLR, PRPS1, PRR7, PRTN3, PSEN1, PTDSS1, PTK6, RAG2, RAPGEF5, RASGRF2, RC3H2, REV1, RGN, RGS12, RNF125, RPL26L1, S100A9, SASH3, SCGB1A1, SCN3A, SELENOS, SGCB, SLAIN2, SLC18A1, SMARCA5, SNTB2, SOCS5, SOD2, SOX1, SPATA2, SPHK2, SSNA1, STAT3, STX18, SYTL5, TAS2R13, TFAP2C, TFAP4, THOC2, THY1, TNNC1, TRIM14, TRIM27, TRPV4, TUBA4A, TUBA4B, TWIST1, U2AF1, UBXN6, UCP1, UCP2, USE1, USP3, USP47, VPS13C, WDR77, WNT16, WNT2B, WNT9A, XPC, XRCC3, YES1, ZBED3, ZBTB7B, ZNF664, ZNF84

Column: mmc5.xlsx-h_all_v2022_1_Hs_symbols-Unnamed_1011
Genes (139): ABRAXAS1, ADAM9, ANAPC1, ANGPTL4, ANKRD13C, ARHGAP28, ATG5, ATP5MJ, ATR, AZU1, B2M, BAD, BBS1, BCL7C, BRMS1L, CALCA, CALM3, CCDC88A, CCL19, CCL5, CCR2, CD33, CD79A, CDC34, CFAP107, CFAP298, CLN6, DDOST, DHX33, DHX58, DST, DYNC1LI1, DZIP3, EEF2, FEZF2, FOXH1, FUZ, FXYD1, FZD6, GGNBP2, GMNN, GRHL2, H2BC12L, INSM2, IP6K1, ITIH5, KIAA0319, KRTAP5-10, LGR6, LHX4, LMO3, MAD2L1BP, MAEL, MAP2K1, METTL3, MYO6, NCR3LG1, NDST2, NLE1, NPR1, NTSR1, OAS2, P2RY1, PDHB, PDXK, PGAP6, PHB1, PIK3C2B, PIM1, PJA2, PKD2, POGLUT2, POU3F3, PPARG, PPP1R10, PRKACA, PRKCD, PRKCI, PRKD1, PRMT7, PRNP, PSEN1, PTPN11, PUM1, QRSL1, RAB9B, RANBP10, RAP2A, RAPGEF2, RARA, RECK, RFX3, RGS13, RNF40, RNF43, RNF8, RUNX3, S100A12, SCN3B, SCN4A, SERPINF2, SGCD, SHISA7, SIX1, SKP2, SLA2, SLC18A2, SLC25A46, SLC2A4RG, SMARCE1, SMOC2, SORL1, SOX2, TAOK1, TAS2R10, TBC1D5, TEKT3, TFAP4, TGFB1, TIE1, TMC5, TMEM161A, TNNI3, TWIST1, TWSG1, UBE2J1, UCP2, UCP3, UFD1, UQCRB, VPS13C, WNT2, WNT9B, XRCC1, YY1, ZDHHC7, ZNF16, ZNF221, ZP4

Column: mmc5.xlsx-h_all_v2022_1_Hs_symbols-Unnamed_1012
Genes (140): AJUBA, ARHGEF5, ARRDC3, ATP6V0D1, ATR, B2M, BARHL1, BBS2, BCCIP, BCL7B, BIN3, BLM, BMERB1, BTRC, CALCR, CALD1, CAMK2B, CCL21, CCL7, CCND1, CCR2, CD47, CEMIP, CHST1, COLEC12, CUL4A, DAZ3, DCAF1, DDX4, DHX34, ENTPD3, FASTKD3, FHOD3, FXYD3, FZD7, GATA2, GID8, HACD3, HAUS8, HIP1R, HMBOX1, HMCES, HMGN5, ING3, ING4, KLF7, KRTAP9-3, LAX1, LRIG2, MAP2K2, MAPK8IP1, MED1, MESP1, MRTO4, MYO7A, N4BP1, NCK2, NPR2, NR4A2, NRROS, NUMB, OTUB1, P2RY2, PHKB, PI3, PICK1, PIK3C2G, PIK3CG, PKHD1, PLPPR4, PLSCR1, POLA1, PPM1A, PPP1R1B, PPP1R9B, PRKCE, PRPS2, PSAP, PSG2, PSPN, RAP2B, RARB, RARRES2, RB1CC1, RBX1, RECK, RFX5, RGS16, RHOBTB1, RHOT1, RNASE12, RUBCN, SAA1, SAMD4B, SCN7A, SCYL2, SGCG, SHB, SHH, SHISA9, SHQ1, SHROOM3, SKIL, SLC18A3, SLC25A39, SLC35A2, SLC46A2, SMO, SMPD4, SOX3, SOX4, SPOCK2, SPTBN2, TAS2R14, TELO2, TENM3, TFCP2, TGM2, THAP7, TMCO1, TMEM165, TMEM35A, TNF, TNFRSF14, TNNT2, TUBA3C, TXNRD1, UBA52, UCP3, UMOD, UPF3B, UQCRC1, VRK3, WNT2B, WT1, XRCC2, ZFX, ZNF691, ZNF85, ZSCAN21

Column: mmc5.xlsx-h_all_v2022_1_Hs_symbols-Unnamed_1013
Genes (144): ADISSP, AIMP2, AKIRIN2, ALG12, ALG2, AOC3, APH1B, APOBR, ARHGAP18, ATXN7, AURKAIP1, BCL2, BCL3, BECN1, BMP2, BORCS8, BTNL2, CALM3, CALR, CARD11, CASR, CCL8, CD53, CD74, CDH1, CDKL3, CUL3, CX3CL1, DAZ2, DBR1, DELE1, DHX29, DIABLO, DPYSL5, ENAH, ENC1, ERGIC1, EXOC6, FAIM, FBXW7, FIG4, GPR143, GREB1L, HELB, HERPUD1, IFNK, JAM2, KALRN, KLHL1, KRTAP4-8, LEF1, LMBR1L, MAGI2, MAP2K3, MBD3, MEAF6, MEIS3, MINPP1, MLXIPL, MOSMO, MRPL49, MYO9A, NAPSA, NHERF4, NOX5, NPY1R, NR1H2, OAS3, P2RY11, P2RY4, PAGE4, PARP6, PBX3, PDK1, PHKG1, PIK3CA, PIK3R1, PLA2G1B, PLAAT4, PLN, PNRC2, POLD1, POU4F1, PRKCZ, PRPSAP1, PSG5, PTPRC, RAB26, RARG, RARRES2, RC3H2, RDH5, RING1, RIPK2, RNF125, RRAGC, SART3, SCN8A, SEMA4C, SEPTIN7, SERPINB9, SETD6, SHMT1, SLC22A1, SLC22A11, SLC39A13, SLITRK6, SNAI1, SOX4, SP1, SPATA22, SRC, STAM, TFDP1, TH, TMC7, TMEM165, TNFRSF1A, TOMM70, TRIAP1, TUBB2A, TYROBP, UBA3, UBE3C, UMOD, UNC93B1, UPF3A, UQCRC1, UQCRC2, USP15, USP17L2, VPS11, VPS16, WDR48, WNT3, WNT3A, XDH, XRCC3, YY1, ZBTB17, ZFPM1, ZFY, ZNF90, ZRANB1

Column: mmc5.xlsx-h_all_v2022_1_Hs_symbols-Unnamed_1014
Genes (140): AREL1, ARHGAP11A, ARID4A, AUP1, BBS4, BCL2, BCL3, BCL6, BEX2, CAMSAP3, CASK, CASP9, CCL11, CCNG1, CD36, CD38, CDK16, CEP70, CITED4, DDB1, DDX47, DHX33, DUSP16, ELP1, ESRP2, FAM20C, FGF19, FKRP, FNIP2, H2AC25, H6PD, HDAC9, HERC5, HERPUD1, HIKESHI, HOPX, IFT46, IMPG2, ING3, ISG15, KCNE2, KCNN4, KIF3B, KNSTRN, KRTAP1-4, LAMTOR1, LDLRAD4, LPGAT1, MAP2K5, MAPK1, MICAL1, MRAP, MTRF1L, MYOD1, NOD2, NT5E, NUP133, P2RY6, PARD6B, PCBP4, PDK2, PHKG2, PIK3C2G, PIK3CB, PIK3R2, PINK1, PLA2G4A, PLAAT4, PLEKHA1, PLOD3, PLP1, PLPPR4, POLD2, POU3F3, POU4F2, PPM1B, PPP2R1A, PPP3CA, PRKAA2, PRKD1, PRPH2, PRPSAP2, PSEN1, PSG11, PSME3IP1, PTOV1, PTPRD, RAB11FIP3, RABEP2, RASIP1, RILP, RNF112, SCN9A, SDC4, SELENOS, SERPINB3, SHC1, SHMT2, SLC22A11, SLC22A3, SNCA, SNX3, SOX5, SPHK2, SRP68, SRP9, ST8SIA2, SYVN1, TBC1D17, TELO2, TFB1M, TFDP2, THAP1, TNFRSF11B, TNFRSF18, TNKS, TNXB, TOP1, TRIM44, TSPO, TUBG1, TUSC3, UBE2Z, UBP1, UPK1B, UQCRC1, UQCRFS1, USP15, USP34, VAV1, VBP1, VMP1, VPS35, VTCN1, WNT3A, XRCC2, XRCC4, ZC4H2, ZIC1, ZNF91

Column: mmc5.xlsx-h_all_v2022_1_Hs_symbols-Unnamed_1015
Genes (140): ADISSP, AKR7A2, ARHGAP44, B3GNT4, BMAL2, BMP4, CALM1, CAMK2D, CBLB, CCL13, CD79A, CDC42, CDC50A, CDC6, COPS6, CRTAM, CTNNBIP1, DAZ4, DCAF1, DCDC2C, DDX47, DIP2B, DIRAS2, DMRT3, DNAJC27, DUSP22, EGLN1, EIF4A3, EMC3, EMC4, EPB41L5, FEZ1, G2E3, GABRQ, GLRA3, GRTP1, GTPBP1, HAP1, HERC6, KBTBD8, KDM6A, KIF5B, KLC2, KLF4, KRT40, LHX4, LIN28A, LRRC8C, MAP2K6, MAPK3, MEGF10, MRPL48, MVP, MYOG, NDUFB11, NFS1, NR1H4, NTHL1, NTNG2, OPRD1, OXSR1, P2RY11, PANK2, PID1, PIK3C2A, PIK3C3, PIK3CD, PIP4K2A, PLAG1, PLSCR1, PML, POLE, PORCN, POU4F1, PPP2R1B, PRKAR1B, PRKD1, PRKDC, PRMT6, PSEN1, PSEN2, PSRC1, PTPRJ, RAB11A, RAB22A, RB1, RBBP4, REST, RFK, RGP1, RHEB, RIN3, RLIM, ROBO1, RP1L1, SCN10A, SCPEP1, SDCBP, SEMA3G, SERPINB4, SETD1A, SFRP1, SH3BP5L, SHANK1, SLC11A1, SLC22A2, SLC4A8, SLC7A5, SMDT1, SMURF2, SOX1, SOX9, STRN, TCIM, TEX101, TFE3, THPO, TMEM161A, TNFRSF11A, TNKS2, TP53, UBE2V1, UFC1, UGT8, UMOD, UQCRFS1, UQCRH, VGF, VIM, VPS4B, WNT4, XRCC5, YBX3, YWHAH, ZFP36, ZFP36L1, ZIC3, ZNF154, ZNF207, ZNF99
